Paper: PMC4918232
Source: Rummagene, which extracts columns of genes from supplementary tables. Genes are given as human symbols even where the study used another organism, and not in the table's order.

Column: itt-3-029.nxml--Unnamed_0
Caption: likely noncovalent, of a number of kinases that do not have a cognate cysteine (**Table 1**)  Kinase inhibitory biochemical activity of ibrutinib and CC-292BTK*BMX*CSKBRKHCKYESITK*LCKTEC*FYNc-SRCLYN
Genes (11): BMX, BTK, CSK, FYN, HCK, ITK, LCK, LYN, PTK6, SRC, TEC
